Paper: PMC7036425
Source: Rummagene, which extracts columns of genes from supplementary tables. Genes are given as human symbols even where the study used another organism, and not in the table's order.

Column: main.nxml--Significantly_mutated_gene_in_TCGA_analyses
Caption: generate a GEM model, however for the moment only several genes have been tested (**Table 4**)  Comparison of 16 significantly mutated genes across RCC subtypes (ccRCC, pRCC and chRCC) based on TCGA data and their use on creating GEM models of RCCTP53PTENPBRM1SETD2BAP1VHLKDM5CMTORPI3KCAMETNF2KDM6ASMARCB1FAT1STAG2NFE2L2
Genes (15): BAP1, PTEN, MTOR, SMARCB1, SETD2, STAG2, FAT1, KDM6A, NFE2L2, NF2, KDM5C, VHL, MET, PBRM1, TP53
